Paper: PMC5722710
Source: Rummagene, which extracts columns of genes from supplementary tables. Genes are given as human symbols even where the study used another organism, and not in the table's order.

Column: v1.xml-Table_5-Unnamed_0
Genes (5): CD4 IL6 B3GAT1 IL10 CD8A
